Gene lists read by software from the paper's tables and supplementary files (Rummagene). Names were converted to human gene symbols, whatever the organism studied; row order is not kept.

Genes (6): CXCL10, IDO1, IFIH1, IFITM1, IRF1, PSMB9
Column: 12864_2016_Article_2525.nxml--Target
Caption: The whole set of STAT**1**  STAT1 targets with validated binding sites out of the 21 inferred putative targetsIDO1PSMB9IFIH1IRF1CXCL10IFITM1

Paper: PMC4788926
